Paper: PMC11027379
Gene lists read by software from the paper's tables and supplementary files (Rummagene). Names were converted to human gene symbols, whatever the organism studied; row order is not kept.

Column: 12864_2024_10228_MOESM10_ESM.xlsx-Sheet1-Unnamed_19
Genes (7): ADCY3, BRAF, CAMK2B, CAMKK2, MAPKAPK2, PDE4A, RHOA

Column: 12864_2024_10228_MOESM11_ESM.xlsx-Sheet1-Unnamed_19
Genes (7): APC2, BBS12, CAV1, DNMBP, IFT43, IFT74, TUBB
